Gene lists read by software from the paper's tables and supplementary files (Rummagene). Names were converted to human gene symbols, whatever the organism studied; row order is not kept.

Genes (448): ABHD11, ABHD17C, ACADL, ACADVL, ACSM3, ACVR1B, ADGRG1, ADGRL2, ADH5, AGPAT2, AHNAK, AKIRIN1, ALDH1A1, ALDH6A1, ANKRD34B, ANKS1A, ANXA11, AP1M2, APOE, ARHGAP24, ARID3A, ARL4C, ASAP2, ATP10D, ATP12A, ATP1A1, ATP1B1, ATP5F1B, ATP5F1C, ATP5F1D, ATP5MC1, ATP5MC3, ATP5ME, ATP5MG, ATP5MK, ATP5PD, ATP5PF, ATP5PO, ATP6V0A4, ATP6V0B, ATP6V0E1, ATP6V1A, ATP6V1F, ATP6V1H, B4GALT1, BICC1, BLCAP, BLNK, BLOC1S2, BLVRB, BMP2, BNIP3, BOLA3, BTG1, BTG2, BZW2, C12orf75, C19orf33, C1orf54, CA12, CA2, CACNB4, CADPS2, CALB1, CALM1, CAMK2N1, CAPG, CARMIL1, CASP3, CBLB, CBR1, CD24, CD9, CDC42EP3, CDC42SE1, CDH1, CDV3, CGN, CHCHD10, CIAO2B, CISD1, CITED2, CLDN4, CLDN6, CLDN7, CLDN8, CLIC1, CLINT1, COA3, COBLL1, COL18A1, COL1A2, COL6A1, COMT, COMTD1, COQ9, COX4I1, COX5A, COX5B, COX6A1, COX6B1, COX6C, COX7A2, COX7B, COX8A, COXFA4, CPT1A, CRB3, CRYAB, CRYL1, CTSH, CYB5A, CYC1, CYCS, CYP1B1, CYS1, DAZAP2, DBI, DCXR, DDT, DECR1, DEFB1, DMKN, DNAJA2, DNASE1, DNER, DUSP15, DUSP9, ECI1, EDNRB, EGFL7, EIF3K, ELF3, EMX1, EMX2, ENO1, EPCAM, ERBB4, ERICH1, ESRRG, ETFB, EVA1B, EYA3, FAM162A, FAM171A1, FAM181B, FAR2, FDX1, FERMT2, FKBP1A, FKBP4, FNIP2, FOS, FREM2, FRMD4A, GABARAPL1, GAL3ST1, GALNT11, GATA3, GGCT, GHITM, GLRX, GLS, GNG11, GNG5, GOT1, GPI, GPR155, GPR160, GPRC5B, GPRC5C, GRB14, GSTK1, GSTM3, GSTM4, GSTM5, GSTP1, HEBP1, HIGD1A, HLA-C, HMGCS2, HNF1B, HOOK1, HOXB6, HOXB9, HOXD10, HOXD3, HOXD8, HOXD9, HPN, IDH2, IER2, IER3, IER5L, IGDCC3, IGFBP3, IGFBP7, IQCK, IQGAP1, IRF2BP2, IRF2BPL, ISOC1, ITGA2, ITM2B, ITM2C, IVNS1ABP, JUN, JUND, KCNJ1, KCNJ16, KCNMB4, KCTD1, KGD4, KIF21A, KITLG, KLF2, KLF6, KLHL13, KLHL3, KRAS, KRT18, KRT19, KRT8, LAP3, LCMT1, LDHB, LHX1, LIMCH1, LLGL2, LYPLA1, MACROD1, MAL, MAL2, MARCHF11, MCCD1, MCRIP2, MDH2, MECOM, METRNL, MGST3, MICOS10, MICOS13, MID1, MINDY2, MITF, MLF1, MOCS2, MPC1, MPC2, MPPED2, MRPL12, MRPL15, MRPL2, MRPL34, MRPL41, MRPS12, MRPS6, MT-ATP6, MT-CO1, MT-CO2, MT-CO3, MT-CYB, MT-ND1, MT-ND2, MT-ND3, MT-ND4, MT-ND4L, MT-ND5, MTSS1, MTURN, MUC1, MYL12A, MYL12B, MYO6, NAALADL2, NAT14, NCOA2, NDRG1, NDUFA1, NDUFA3, NDUFA5, NDUFA6, NDUFA8, NDUFA9, NDUFB2, NDUFB3, NDUFB5, NDUFB8, NDUFS5, NDUFS7, NDUFV1, NDUFV2, NEFL, NEFM, NFATC3, NICOL1, NNT, NQO1, NUDT4, OCIAD2, OCLN, PAX2, PCBD1, PCDH7, PCMTD1, PDHA1, PGK1, PHGDH, PHYH, PIK3C2A, PIK3R1, PLAU, PLEKHA1, PLEKHA5, PLEKHB2, PLEKHJ1, PLS3, PLSCR1, PNKD, PNP, POU3F3, PPARGC1A, PPDPF, PPIC, PRCP, PROX1, PRPS2, PRR15L, PRR35, PRSS35, PRSS8, PSAT1, PTBP3, PTGR1, PTPN14, RAB11FIP2, RAB25, RABAC1, RALBP1, RARRES2, RASGRP1, RASSF7, RBM47, REEP5, REXO2, RGL3, RHBG, RHOB, RHOBTB3, RNF43, RTN4, S100A1, S100A10, S100A11, S100A16, S100A4, S100A6, SALL3, SAT1, SCIN, SCNN1A, SCOC, SCPEP1, SCUBE3, SDC4, SDHA, SELENOS, SEPHS2, SERINC2, SERPINA5, SETBP1, SH3GLB2, SH3YL1, SIM1, SLC12A2, SLC14A2, SLC20A1, SLC25A11, SLC25A39, SLC25A4, SLC25A5, SLC2A11, SLC38A4, SLC3A2, SLC44A2, SLC4A4, SLIT2, SMIM14, SMIM24, SNRK, SNRPN, SNX2, SPINT1, SRI, STARD10, SUCLG1, SURF2, SYMPK, SYTL2, TACSTD2, TAGLN2, TBX3, TFAP2A, TFCP2L1, TFPI2, THAP4, TLE3, TM7SF2, TMEM141, TMEM213, TMEM37, TMEM52B, TMEM72, TMPRSS2, TMPRSS4, TNFRSF12A, TOX3, TP53I3, TPD52L1, TPI1, TSC22D1, TSC22D2, TSPAN1, TSTD1, TUBA1C, TUBA4A, TUBB2B, TXN, UPP1, UQCC5, UQCR10, UQCR11, UQCRB, UQCRC1, UQCRC2, UQCRFS1, UQCRH, UQCRQ, VAV3, VDAC1, VDAC3, WDFY2, WFDC2, WSB1, ZDHHC3, ZFHX3, ZNF385D, ZNF503
Column: NIHMS1634620-supplement-4.xlsx-Cluster_0-Unnamed_0; NIHMS1634620-supplement-4.xlsx-Cluster_0-gene
Caption: major nephron cell types in all organoid conformations (Figure 5E–F, Extended Data Figure 6D–E, **Supplementary Table 4**)

Genes (491): ADAMTS1, ADAMTS9, ADD3, ADGRF5, ADI1, AEBP1, AFAP1L2, AGRN, AIF1, AIF1L, AKAP12, ALKBH7, ANAPC16, ANGPT1, ANKRD12, ANXA1, ANXA2, AP2M1, APLP2, AQP3, ARHGAP28, ARHGAP29, ARHGAP5, ARHGEF12, ARHGEF3, ARMCX3, ATOX1, ATP13A3, ATP2C1, ATP5IF1, ATP6AP1, ATP6AP2, ATP6V1G1, B4GAT1, B9D1, BACH1, BBX, BCAM, BEX2, BEX4, BGN, BLOC1S1, BMP7, BSG, BST2, C11orf58, C1orf21, C5orf15, CADM1, CALCOCO1, CALD1, CALR, CALU, CANX, CAST, CAV1, CAV2, CAVIN2, CBX6, CCBE1, CCDC80, CCN2, CCZ1, CD151, CD164, CD59, CDC14A, CDC50A, CDK6, CELF2, CELSR2, CFH, CFL2, CGNL1, CHD3, CHST2, CLDN1, CLDN5, CLIC5, CLTB, CLU, CMBL, CNTN4, COA8, COL13A1, COL5A2, COMMD8, COX14, CPEB4, CPNE5, CPXM1, CRB2, CREB3L2, CST5, CTNNAL1, CTNND2, CTSD, CTSL, CTTNBP2, CXXC4, DACH1, DAG1, DCAF8, DCBLD2, DDR1, DDX17, DEUP1, DLC1, DLG2, DNAJC15, DNAJC3, DOC2B, DPPA4, DSC1, DSC2, DSG2, DSTN, DUSP1, DUSP23, DYNLL1, E2F3, EEA1, EFNA5, EFNB1, EFNB2, EHD4, EID1, EIF3M, EMC10, EMID1, EMP3, ENPEP, EPB41L5, EPHX1, EPSTI1, ERLEC1, F2R, FAM3C, FAT1, FBLN2, FBXO21, FIGN, FIS1, FKBP2, FNBP1, FNDC3B, FOXC2, FOXD1, FOXP1, FRAS1, FREM1, FRMD1, FRMD3, FRMD4B, FRS2, FRY, FSCN1, FYN, GABARAPL2, GADD45A, GALNT2, GAS1, GAS6, GATM, GCSH, GINM1, GNPDA1, GOLM1, GPC6, GPHN, GSN, GSTA4, GTF3C1, GUCY1B1, GULP1, H1-2, H2AC6, HEPACAM, HEPN1, HERC2, HES4, HEY1, HEY2, HIPK2, HLA-A, HM13, HMGCS1, HMGN3, HS3ST3B1, HSBP1L1, HSP90B1, HSPA5, HTRA1, IARS1, IFI16, IFNAR1, IGFBP2, IGFBP4, IL11RA, IL13RA1, IL1R1, IL6R, INSIG1, ISYNA1, ITFG1, ITGA3, ITGB1, ITIH5, JAG1, KANK1, KAZN, KCNH2, KIRREL1, KIRREL2, KLHL22, KLK6, KLRB1, LAMA5, LAMB2, LAMC1, LAMP1, LAMP2, LEFTY1, LEPROT, LIFR, LITAF, LMNA, LOXL1, LRIG2, LRP10, LRRC4C, LRRC8A, LTBP1, MAFB, MAGED1, MAGED2, MAGI2, MAP1LC3B, MAPK10, MAPK6, MAT2A, MBTPS1, MCC, MCUB, MGAT5, MGST1, MLXIP, MRC2, MSI2, MSMO1, MTRES1, MVB12A, MXRA7, MXRA8, MYDGF, MYH3, MYH9, MYL9, MYOF, NAV2, NBPF14, NCSTN, NDFIP1, NDUFC1, NEBL, NECTIN2, NECTIN3, NES, NFE2L1, NHERF1, NHERF2, NIBAN1, NID1, NID2, NKAIN4, NOTCH2, NOTCH3, NPHS1, NPHS2, NPNT, NPR1, NPTN, NRIP1, NRIP2, NRP2, NTRK2, OAZ1, OCIAD1, OLFM3, OLFML2A, OSBPL1A, OSTM1, P3H2, P4HB, PABPN1, PAG1, PALLD, PALS1, PAPPA, PARD3B, PARD6G, PARK7, PAX8, PCDH9, PCP4, PDE3A, PDE4DIP, PDE6B, PDGFD, PDIA3, PDIA4, PDIA6, PDK3, PDLIM2, PDLIM5, PJA2, PLA2R1, PLAC1, PLAG1, PLD3, PLOD2, PLPP3, PLTP, PLXDC2, PLXNB2, PLXND1, PODXL, PPIB, PPP1R16A, PPP2R2B, PRDX6, PRSS23, PSAP, PSMB1, PSMD8, PSME4, PTPRD, PTPRO, PTPRQ, PUF60, PXDN, RAB11FIP1, RAB6B, RAB7A, RABGAP1L, RASSF8, RBFOX1, RBMS1, RBPMS, RCN1, RETREG1, RFLNB, RHEB, RHOC, RNF139, RNF145, RNF181, ROBO2, RPS27L, RRBP1, S100A13, SARAF, SBSPON, SDC2, SEC11C, SEC14L1, SEC61B, SEC61G, SEL1L, SELENOF, SELENOM, SELENOP, SEMA3B, SEPTIN11, SEPTIN8, SERF2, SERINC1, SERINC5, SERPINB9, SFXN2, SGCD, SGK1, SH3BGRL, SH3BP5, SIL1, SKP1, SLC16A1, SLC25A26, SLC48A1, SMCO4, SMDT1, SNCA, SORL1, SOST, SPAG17, SPARC, SPATS2L, SPINT2, SPON2, SPPL2A, SPTAN1, SQOR, SRGAP1, SSR4, ST13, ST3GAL6, ST6GALNAC3, STON1, STON2, STT3B, STX7, SULF1, SVIL, SYNPO, TAX1BP1, TBCA, TBXAS1, TCEAL2, TCEAL3, TCEAL4, TCF21, TESC, TET3, TFF3, TGFBR2, TGFBR3, THSD7A, TIMP1, TIMP3, TJP1, TLE1, TM9SF3, TMBIM4, TMCC3, TMED10, TMED9, TMEM106B, TMEM132A, TMEM150C, TMEM178A, TMEM266, TMEM40, TMEM59, TNFRSF1A, TNNI1, TNNT2, TNRC6C, TNS2, TPM1, TPP1, TPPP3, TRAM2, TRIB1, TRIM37, TRIM8, TSC22D3, TSEN15, TSPAN2, TSPAN3, TSPAN4, TSPAN5, TSPAN8, TTYH1, TXNIP, TYRO3, UACA, UBE2G2, UBL3, UNC5C, VAMP2, VAMP5, VAMP8, VAPA, VEGFA, VIM, WASF2, WASF3, WASHC1, WDR86, WNT2B, WT1, XBP1, YWHAZ, ZBTB10, ZBTB7C, ZC3H14, ZFP36L2, ZFTRAF1, ZNF143, ZNF703, ZNF706
Column: NIHMS1634620-supplement-4.xlsx-Cluster_1-Unnamed_0
Caption: major nephron cell types in all organoid conformations (Figure 5E–F, Extended Data Figure 6D–E, **Supplementary Table 4**)

Genes (497): ADAMTS1, ADAMTS9, ADD3, ADGRF5, ADI1, AEBP1, AFAP1L2, AGRN, AIF1, AIF1L, AKAP12, ALKBH7, ANAPC16, ANGPT1, ANKRD12, ANXA1, ANXA2, AP2M1, APLP2, AQP3, ARHGAP28, ARHGAP29, ARHGAP5, ARHGEF12, ARHGEF3, ARMCX3, ATOX1, ATP13A3, ATP2C1, ATP5IF1, ATP6AP1, ATP6AP2, ATP6V0B, ATP6V1G1, B4GAT1, B9D1, BACH1, BBX, BCAM, BEX2, BEX4, BGN, BLOC1S1, BMP7, BSG, BST2, C11orf58, C1orf21, C5orf15, CADM1, CALCOCO1, CALD1, CALR, CALU, CANX, CAST, CAV1, CAV2, CAVIN2, CBX6, CCBE1, CCDC80, CCN2, CCZ1, CD151, CD164, CD59, CDC14A, CDC50A, CDK6, CELF2, CELSR2, CFH, CFL2, CGNL1, CHD3, CHST2, CLDN1, CLDN5, CLIC5, CLTB, CLU, CMBL, CNTN4, COA8, COL13A1, COL5A2, COMMD8, COX14, CPEB4, CPNE5, CPXM1, CRB2, CREB3L2, CST5, CTNNAL1, CTNND2, CTSD, CTSL, CTTNBP2, CXXC4, DACH1, DAG1, DCAF8, DCBLD2, DDR1, DDX17, DEUP1, DLC1, DLG2, DNAJC15, DNAJC3, DOC2B, DPPA4, DSC1, DSC2, DSG2, DSTN, DUSP1, DUSP23, DYNLL1, E2F3, EEA1, EFNA5, EFNB1, EFNB2, EHD4, EID1, EIF3M, EMC10, EMID1, EMP3, ENPEP, EPB41L5, EPHX1, EPSTI1, ERLEC1, F2R, FAM3C, FAT1, FBLN2, FBXO21, FIGN, FIS1, FKBP2, FNBP1, FNDC3B, FOXC2, FOXD1, FOXP1, FRAS1, FREM1, FRMD1, FRMD3, FRMD4B, FRS2, FRY, FSCN1, FYN, GABARAPL2, GADD45A, GALNT2, GAS1, GAS6, GATM, GCSH, GINM1, GNPDA1, GOLM1, GPC6, GPHN, GSN, GSTA4, GTF3C1, GUCY1B1, GULP1, H1-2, H2AC6, HEPACAM, HEPN1, HERC2, HES4, HEY1, HEY2, HIPK2, HLA-A, HM13, HMGCS1, HMGN3, HS3ST3B1, HSBP1L1, HSP90B1, HSPA5, HTRA1, IARS1, IFI16, IFNAR1, IGFBP2, IGFBP4, IL11RA, IL13RA1, IL1R1, IL6R, INSIG1, ISYNA1, ITFG1, ITGA3, ITGB1, ITIH5, ITM2B, JAG1, KANK1, KAZN, KCNH2, KIRREL1, KIRREL2, KLHL22, KLK6, KLRB1, LAMA5, LAMB2, LAMC1, LAMP1, LAMP2, LEFTY1, LEPROT, LIFR, LITAF, LMNA, LOXL1, LRIG2, LRP10, LRRC4C, LRRC8A, LTBP1, MAFB, MAGED1, MAGED2, MAGI2, MAP1LC3B, MAPK10, MAPK6, MAT2A, MBTPS1, MCC, MCUB, MGAT5, MGST1, MLXIP, MRC2, MSI2, MSMO1, MTRES1, MVB12A, MXRA7, MXRA8, MYDGF, MYH3, MYH9, MYL9, MYOF, NAV2, NBPF14, NCSTN, NDFIP1, NDUFB2, NDUFC1, NEBL, NECTIN2, NECTIN3, NES, NFE2L1, NHERF1, NHERF2, NIBAN1, NID1, NID2, NKAIN4, NOTCH2, NOTCH3, NPHS1, NPHS2, NPNT, NPR1, NPTN, NRIP1, NRIP2, NRP2, NTRK2, OAZ1, OCIAD1, OLFM3, OLFML2A, OSBPL1A, OSTM1, P3H2, P4HB, PABPN1, PAG1, PALLD, PALS1, PAPPA, PARD3B, PARD6G, PARK7, PAX8, PCDH9, PCP4, PDE3A, PDE4DIP, PDE6B, PDGFD, PDIA3, PDIA4, PDIA6, PDK3, PDLIM2, PDLIM5, PJA2, PLA2R1, PLAC1, PLAG1, PLD3, PLOD2, PLPP3, PLTP, PLXDC2, PLXNB2, PLXND1, PODXL, PPIB, PPP1R16A, PPP2R2B, PRDX6, PRSS23, PSAP, PSMB1, PSMD8, PSME4, PTPRD, PTPRO, PTPRQ, PUF60, PXDN, RAB11FIP1, RAB6B, RAB7A, RABGAP1L, RASSF8, RBFOX1, RBMS1, RBPMS, RCN1, REEP5, RETREG1, RFLNB, RHEB, RHOC, RNF139, RNF145, RNF181, ROBO2, RPS27L, RRBP1, S100A13, S100A4, S100A6, SARAF, SBSPON, SDC2, SEC11C, SEC14L1, SEC61B, SEC61G, SEL1L, SELENOF, SELENOM, SELENOP, SEMA3B, SEPTIN11, SEPTIN8, SERF2, SERINC1, SERINC5, SERPINB9, SFXN2, SGCD, SGK1, SH3BGRL, SH3BP5, SIL1, SKP1, SLC16A1, SLC25A26, SLC48A1, SMCO4, SMDT1, SNCA, SORL1, SOST, SPAG17, SPARC, SPATS2L, SPINT2, SPON2, SPPL2A, SPTAN1, SQOR, SRGAP1, SSR4, ST13, ST3GAL6, ST6GALNAC3, STON1, STON2, STT3B, STX7, SULF1, SVIL, SYNPO, TAX1BP1, TBCA, TBXAS1, TCEAL2, TCEAL3, TCEAL4, TCF21, TESC, TET3, TFF3, TGFBR2, TGFBR3, THSD7A, TIMP1, TIMP3, TJP1, TLE1, TM9SF3, TMBIM4, TMCC3, TMED10, TMED9, TMEM106B, TMEM132A, TMEM150C, TMEM178A, TMEM266, TMEM40, TMEM59, TNFRSF1A, TNNI1, TNNT2, TNRC6C, TNS2, TPM1, TPP1, TPPP3, TRAM2, TRIB1, TRIM37, TRIM8, TSC22D3, TSEN15, TSPAN2, TSPAN3, TSPAN4, TSPAN5, TSPAN8, TTYH1, TXNIP, TYRO3, UACA, UBE2G2, UBL3, UNC5C, VAMP2, VAMP5, VAMP8, VAPA, VEGFA, VIM, WASF2, WASF3, WASHC1, WDR86, WNT2B, WT1, XBP1, YWHAZ, ZBTB10, ZBTB7C, ZC3H14, ZFP36L2, ZFTRAF1, ZNF143, ZNF703, ZNF706
Column: NIHMS1634620-supplement-4.xlsx-Cluster_1-gene
Caption: major nephron cell types in all organoid conformations (Figure 5E–F, Extended Data Figure 6D–E, **Supplementary Table 4**)

Genes (142): ACAA2, ADAMTS16, AIG1, AMIGO2, AMN, ANXA4, APOM, ARHGAP18, ASAH1, ASPH, BKGD, C1orf210, CCDC198, CCNB1IP1, CCND1, CDH6, CEBPD, CKB, CLCN5, CLDN10, CLDN19, CLDN3, CLEC18A, CLEC18B, COX20, CPE, CPM, CRYM, CTDSPL, CUBN, CYBA, CYSTM1, DAB2, DCDC2, DHCR24, DKK1, DOK6, DPP4, DSEL, DST, DUSP6, DYNC2LI1, EDIL3, EEF1B2, EPHA4, EPHA7, ERBB3, FAM107B, FARP1, FGF8, FILIP1L, FLRT3, FOXC1, FTL, FXYD2, GIPC2, GLYATL1, GMDS, HES1, HGD, HLA-DMB, HSPD1, IMPA2, IRX1, IRX3, IRX5, ITPRID2, KCNJ15, KIAA1217, KIF12, KIF9, LAMA1, LAMB1, LFNG, LGALS2, MAP3K1, MDH1, MET, METTL9, MFHAS1, MGLL, MIA2, MSRB1, MYO9A, NIT2, ODC1, PAM, PCDH17, PDGFA, PDZK1, PFDN5, PLAGL1, PODXL2, PPP1R14C, PPP1R1A, PSMA2, RAB3IP, RALYL, RDH11, RHAG, RHOBTB1, RIDA, RND3, RNF130, S100A14, SEMA3D, SEMA5A, SERPINE2, SERPINF1, SESTD1, SKAP2, SLC12A1, SLC27A2, SLC37A4, SLC44A4, SMIM1, SMS, SOX4, SPP1, STX3, TCEA3, TINAG, TKT, TMEM176A, TMEM176B, TMEM47, TMSB10, TSPAN12, TXN, UCHL1, UGCG, UGT2B7, UGT3A1, UGT8, UNCX, USP18, UTRN, VCAN, VMP1, WLS, ZDHHC14, ZNF704
Column: NIHMS1634620-supplement-4.xlsx-Cluster_2-Unnamed_0
Caption: major nephron cell types in all organoid conformations (Figure 5E–F, Extended Data Figure 6D–E, **Supplementary Table 4**)

Genes (204): ACAA2, ADAMTS16, AGPAT2, AIG1, ALDH1A1, AMIGO2, AMN, ANXA4, APOM, ARHGAP18, ASAH1, ASPH, ATP1B1, B4GALT1, BKGD, BNIP3, BTG1, C12orf75, C1orf210, CARMIL1, CCDC198, CCNB1IP1, CCND1, CD24, CDH6, CEBPD, CHCHD10, CISD1, CITED2, CKB, CLCN5, CLDN10, CLDN19, CLDN3, CLDN4, CLDN6, CLDN7, CLEC18A, CLEC18B, CLIC1, COBLL1, COX20, CPE, CPM, CRYM, CTDSPL, CUBN, CYB5A, CYBA, CYS1, CYSTM1, DAB2, DBI, DCDC2, DHCR24, DKK1, DOK6, DPP4, DSEL, DST, DUSP6, DUSP9, DYNC2LI1, EDIL3, EEF1B2, EGFL7, ENO1, EPCAM, EPHA4, EPHA7, ERBB3, ERBB4, FAM107B, FAM171A1, FARP1, FGF8, FILIP1L, FLRT3, FOXC1, FTL, FXYD2, GAL3ST1, GIPC2, GLYATL1, GMDS, GNG11, GSTP1, HES1, HGD, HLA-DMB, HNF1B, HOOK1, HPN, HSPD1, IER2, IMPA2, IRX1, IRX3, IRX5, ITPRID2, JAG1, KCNJ15, KGD4, KIAA1217, KIF12, KIF9, KLF6, KLHL13, LAMA1, LAMB1, LDHB, LFNG, LGALS2, MAL, MAP3K1, MDH1, MET, METTL9, MFHAS1, MGLL, MIA2, MITF, MPC2, MSRB1, MT-CO2, MT-CO3, MT-ND4, MTSS1, MYO6, MYO9A, NEFM, NIT2, ODC1, PAM, PCDH17, PDGFA, PDZK1, PFDN5, PHGDH, PLAGL1, PLEKHA1, PODXL2, POU3F3, PPP1R14C, PPP1R1A, PSMA2, PTGR1, RAB25, RAB3IP, RALYL, RBM47, RBPMS, RDH11, RHOB, RHOBTB1, RIDA, RND3, RNF130, RTN4, S100A10, S100A14, S100A16, SDC4, SEMA3D, SEMA5A, SERPINE2, SERPINF1, SESTD1, SKAP2, SLC12A1, SLC27A2, SLC37A4, SLC44A4, SLC4A4, SMIM1, SMIM24, SMS, SOX4, SPP1, STX3, TCEA3, TINAG, TKT, TMEM176A, TMEM176B, TMEM47, TMPRSS4, TMSB10, TSPAN12, TUBB2B, TXN, UCHL1, UGCG, UGT2B7, UGT3A1, UGT8, UNCX, USP18, UTRN, VCAN, VMP1, WLS, ZDHHC14, ZNF704
Column: NIHMS1634620-supplement-4.xlsx-Cluster_2-gene
Caption: major nephron cell types in all organoid conformations (Figure 5E–F, Extended Data Figure 6D–E, **Supplementary Table 4**)

Genes (216): ACTG1, AFF3, APEX1, APP, ARID2, ARID5B, ATP2B1, ATRX, B2M, BMP4, BMPER, BOC, BRI3, C1QTNF4, C1QTNF7, CAP2, CCDC3, CCND2, CCNG2, CD276, CDCA7L, CDH11, CDH2, CDH7, CDKN1C, CEP170, CITED1, CLTA, CMTM3, CMYA5, COL2A1, COL3A1, COL6A2, CPED1, CPNE3, CRABP2, CRIP2, CSRP2, CTNNB1, CUX1, CXCL12, DAPL1, DBN1, DDAH2, DDIT4, DLK1, DMRT3, DNAJC1, DSP, EIF1B, EIF3E, ETV1, EYA1, FAT3, FKBP7, FXR1, GLCCI1, GLI3, GPC3, GYPC, H3-3A, HLA-DQB1, HMGA2, HNRNPA1, HOMER3, HOXA10, HOXA11, HOXA3, HOXA9, HOXC10, HOXC6, HOXC8, HOXD1, HOXD11, HSP90AB1, HTR1F, ID1, ID2, ID3, ID4, IFI27L2, IFITM2, IFITM3, IGFBP5, ITGA8, KCNG1, KIF26B, LBH, LBX2, LIMD2, LYPD1, MAP1B, MAP2, MAP4K4, MARCKS, MARCKSL1, MDFI, MDK, MEIS1, MEIS2, MEIS3, MEST, MEX3A, MFAP2, MLLT11, MMP23B, MSTN, MXD4, MXRA5, NACA, NAP1L1, NKAIN3, NLRP1, NOP53, NOVA1, NPM1, NPW, NR2F1, NR2F2, NREP, NRP1, NRXN1, NSA2, OSR1, PAFAH1B3, PBX1, PCDH15, PCDHB2, PCDHGB6, PCSK1N, PDE4D, PDGFC, PDLIM7, PEG10, PHLDA1, PIP4K2A, PLEKHO1, PLPPR3, PNRC1, PON2, POSTN, RBFOX2, RBP1, RDH10, RHOU, RPL11, RPL13, RPL13A, RPL14, RPL23, RPL24, RPL27, RPL27A, RPL28, RPL3, RPL30, RPL31, RPL32, RPL34, RPL35A, RPL37, RPL38, RPL5, RPL6, RPL7, RPL7A, RPL9, RPS11, RPS12, RPS14, RPS15A, RPS19, RPS20, RPS27, RPS29, RPS4X, RSPO3, RTF1, SAMD11, SERPING1, SFRP1, SH3BGRL3, SHISA2, SINHCAF, SIX1, SIX2, SKIL, SLIT3, SMAD9, SNAI2, SOBP, SOX11, SPRY1, SPRY2, SRP14, SSBP4, SSR2, STMN1, TAGLN, TANC1, TBL1XR1, TCEAL7, TLE4, TMEM121, TMEM98, TPM2, TPT1, TRABD2B, TRIL, TSHZ2, TUBA1A, UBE2E3, UNC5B, ZFP36L1, ZNF428, ZNF521
Column: NIHMS1634620-supplement-4.xlsx-Cluster_3-Unnamed_0
Caption: major nephron cell types in all organoid conformations (Figure 5E–F, Extended Data Figure 6D–E, **Supplementary Table 4**)

Genes (234): ACTG1, AFF3, APEX1, APP, ARID2, ARID5B, ATP2B1, ATRX, B2M, BMP4, BMPER, BOC, BRI3, C1QTNF4, C1QTNF7, C1orf54, CALD1, CAMK2N1, CAP2, CCDC3, CCDC80, CCND2, CCNG2, CD276, CDCA7L, CDH11, CDH2, CDH7, CDKN1C, CEP170, CITED1, CLTA, CMTM3, CMYA5, COL2A1, COL3A1, COL6A2, CPED1, CPNE3, CRABP2, CRIP2, CSRP2, CTNNB1, CUX1, CXCL12, DAPL1, DBN1, DDAH2, DDIT4, DLK1, DMRT3, DNAJC1, DSP, EID1, EIF1B, EIF3E, ETV1, EYA1, FAT3, FKBP7, FXR1, GLCCI1, GLI3, GPC3, GYPC, H3-3A, HLA-DQB1, HMGA2, HNRNPA1, HOMER3, HOXA10, HOXA11, HOXA3, HOXA9, HOXC10, HOXC6, HOXC8, HOXD1, HOXD10, HOXD11, HOXD9, HSP90AB1, HTR1F, ID1, ID2, ID3, ID4, IFI27L2, IFITM2, IFITM3, IGDCC3, IGFBP5, ITGA8, KCNG1, KIF26B, LBH, LBX2, LIMD2, LYPD1, MAGED2, MAP1B, MAP2, MAP4K4, MARCKS, MARCKSL1, MDFI, MDK, MEIS1, MEIS2, MEIS3, MEST, MEX3A, MFAP2, MLLT11, MMP23B, MSTN, MXD4, MXRA5, NACA, NAP1L1, NKAIN3, NLRP1, NOP53, NOVA1, NPM1, NPW, NR2F1, NR2F2, NREP, NRP1, NRXN1, NSA2, OSR1, PAFAH1B3, PBX1, PCDH15, PCDHB2, PCDHGB6, PCSK1N, PDE4D, PDGFC, PDLIM7, PEG10, PHLDA1, PIP4K2A, PLEKHO1, PLPPR3, PNRC1, PON2, POSTN, PTPN14, RBFOX2, RBP1, RDH10, RHOU, RPL11, RPL13, RPL13A, RPL14, RPL23, RPL24, RPL27, RPL27A, RPL28, RPL3, RPL30, RPL31, RPL32, RPL34, RPL35A, RPL37, RPL38, RPL5, RPL6, RPL7, RPL7A, RPL9, RPS11, RPS12, RPS14, RPS15A, RPS19, RPS20, RPS27, RPS29, RPS4X, RSPO3, RTF1, S100A11, SAMD11, SEMA3D, SERPING1, SFRP1, SH3BGRL3, SHISA2, SINHCAF, SIX1, SIX2, SKIL, SLIT2, SLIT3, SMAD9, SNAI2, SOBP, SOX11, SOX4, SPRY1, SPRY2, SRP14, SSBP4, SSR2, STMN1, TAGLN, TANC1, TBL1XR1, TCEAL7, TIMP1, TLE4, TMEM121, TMEM98, TNNI1, TPM2, TPT1, TRABD2B, TRIL, TSHZ2, TUBA1A, UBE2E3, UNC5B, VCAN, VIM, ZFP36L1, ZNF428, ZNF521
Column: NIHMS1634620-supplement-4.xlsx-Cluster_3-gene
Caption: major nephron cell types in all organoid conformations (Figure 5E–F, Extended Data Figure 6D–E, **Supplementary Table 4**)

Genes (157): ADAMTS1, AGTRAP, AKAP12, ANK3, APOA1, APP, ATF7IP2, BCAM, BEX1, BEX2, BMP7, BST2, C1orf21, CADM1, CALD1, CAST, CAV1, CAV2, CCBE1, CCN2, CD200, CD276, CDH2, CDH3, CELF2, CLDN1, CLDN5, CLU, COL1A1, COL2A1, COL5A2, CPXM1, CTSC, CTTNBP2, CXCL12, CXXC4, DAAM1, DEUP1, DIPK2A, DPPA4, DSC2, DSP, DSTN, DUSP26, EFNB1, EFNB2, EIF3M, EMID1, EMP3, EPB41L5, ESAM, F2R, FJX1, FOXC2, FOXD2, FOXP2, FRAS1, FRMD4B, FXYD1, GALNT1, GAREM1, GAS1, GJA1, GLIPR2, GPC3, GUCY1B1, HES4, HEY2, HIPK2, ID3, IFI16, IFITM3, IGFBP2, IGFBP4, IL1R1, INHBA, JAG1, KAZN, KLK6, LAMP5, LBH, LIFR, LRRTM1, LTBP1, MSI2, MVB12A, MXRA8, NAV2, NCAM1, NDNF, NLRP1, NOTCH2, NPTN, NPW, NR2F2, NRP2, OGFRL1, OLFM3, OSBPL1A, PAG1, PALLD, PAX8, PCDH9, PCP4, PDE1A, PDGFD, PELI1, PIK3R1, PLAC1, PLPP3, PON2, RAB11FIP1, RAB13, RERG, RFLNB, RPL31, RPL5, RRBP1, SDC2, SELENOP, SEMA6D, SEPTIN8, SESN3, SFRP1, SFRP2, SLC20A2, SLC25A26, SLC48A1, SLIT3, SMCO4, SORL1, SPARC, SPOCK1, SQOR, SST, SUCO, SVIL, SYT1, TCIM, TESC, THRB, TIAM1, TIMP3, TLE4, TMEM150C, TNNI1, TNRC6C, TPM1, TRABD2B, TRIM37, TSPAN2, WDR86, WNT2B, WT1, XBP1, ZEB2, ZFP36L2
Column: NIHMS1634620-supplement-4.xlsx-Cluster_4-gene
Caption: major nephron cell types in all organoid conformations (Figure 5E–F, Extended Data Figure 6D–E, **Supplementary Table 4**)

Genes (339): ACAT2, ACTL6A, ALYREF, ANAPC11, ANP32B, ANP32E, ARL6IP6, ASF1B, ASPM, ATAD2, ATAD5, AURKB, BARD1, BAZ1A, BAZ1B, BIRC5, BLM, BRCA1, BRCA2, BTG3, BUB1B, BUB3, C21orf58, CACYBP, CARHSP1, CASP8AP2, CBX1, CBX3, CBX5, CCDC14, CCDC167, CCDC34, CCNA2, CD320, CDC45, CDC6, CDCA4, CDCA5, CDCA7, CDCA8, CDK1, CDK4, CDK5RAP2, CDKN3, CDT1, CENPF, CENPH, CENPK, CENPM, CENPN, CENPU, CENPV, CENPW, CEP135, CEP78, CHAF1A, CHEK1, CKAP2, CKLF, CKS1B, CKS2, CLSPN, CMSS1, CNFN, CNTLN, COMMD4, CTDSPL2, DDX11, DDX46, DEK, DHFR, DIAPH3, DLGAP5, DNAJC9, DNMT1, DPYSL2, DSCC1, DSN1, DTL, DTYMK, DUT, E2F1, E2F7, E2F8, ECT2, EIF1AX, EIF4A3, EIF4EBP1, EMP2, EPB41L2, ERH, ESCO2, EXOSC8, EXOSC9, EZH2, FABP5, FADS1, FAM111A, FAM111B, FANCD2, FANCI, FANCL, FBLN1, FBXO5, FDPS, FEN1, FOXM1, FUS, GAPDH, GGH, GINS2, GINS4, GJC1, GMNN, GTSE1, H1-1, H1-10, H1-3, H1-4, H1-5, H2AC12, H2AC20, H2AX, H2AZ1, H2AZ2, H2BC9, H4C3, HACD3, HADH, HAT1, HAUS1, HAUS8, HDGFL3, HELLS, HILPDA, HIRIP3, HJURP, HMGA1, HMGB1, HMGB2, HMGB3, HMGN1, HMGN2, HMGN5, HMGXB4, HNRNPA2B1, HNRNPA3, HNRNPAB, HNRNPD, HNRNPF, HNRNPM, HNRNPR, HNRNPU, HPF1, HSP90AA1, IFT25, ILF2, ILF3, ITGB3BP, KIF11, KIF15, KIF20B, KIF2C, KIFC1, KLHL23, KNL1, KNOP1, KPNA2, KPNB1, LDHA, LIG1, LMNB1, LRR1, LSM3, LSM4, MACROH2A1, MAD2L1, MAD2L2, MAGOHB, MCM10, MCM2, MCM3, MCM4, MCM5, MCM6, MCM7, MELK, MIS18A, MIS18BP1, MKI67, MMS22L, MND1, MRPL11, MSH2, MSH6, MXD3, MYBL2, MYH10, N4BP2, NAE1, NAP1L4, NASP, NCAPG, NCAPG2, NDC80, NETO2, NME1, NOP56, NSD2, NSMCE4A, NT5DC2, NUCKS1, NUCLEOLIN, NUDT1, NUDT21, NUF2, NUP62, NUSAP1, ORC6, PAICS, PARP1, PAXX, PBK, PCLAF, PCNA, PGP, PKM, PKMYT1, POLD3, POLE3, POLR3K, PPIA, PPM1G, PRIM1, PRKDC, PRRX1, PRTFDC1, PRXL2A, PSIP1, PSMC3, PSMC3IP, PTGES3, PTMA, PTN, PTTG1, PXMP2, RAD21, RAD51AP1, RAD51C, RAN, RANBP1, RBBP4, RDX, RFC1, RFC2, RFC3, RFC4, RIF1, RMI2, RNASEH2B, RPA2, RPA3, RPL35, RPL39L, RPP30, RRM1, RRM2, RTKN2, SAC3D1, SAE1, SASS6, SET, SGO1, SIVA1, SKA2, SKA3, SLBP, SMC1A, SMC2, SMC3, SMC4, SNRNP25, SNRPA1, SNRPB, SNRPD1, SNRPE, SNRPF, SNRPG, SPC24, SPC25, SPDL1, SRP9, SRRM1, SRSF10, SRSF2, SRSF3, SRSF7, SSRP1, SUPT16H, SUZ12, SVIP, SYNE2, TCEAL5, TFDP1, TIMELESS, TK1, TMEM106C, TMEM237, TMEM97, TMPO, TMSB15A, TOP2A, TPM4, TPX2, TRA2B, TTF2, TUBA1B, TUBB, TYMS, UBA2, UBE2C, UBE2I, UBE2S, UBE2T, UHRF1, UNG, USP1, VRK1, WDR76, WEE1, XPO1, XRCC2, XRCC5, XRCC6, YBX1, YEATS4, ZNF519, ZNF738, ZWINT
Column: NIHMS1634620-supplement-4.xlsx-Cluster_5-Unnamed_0
Caption: major nephron cell types in all organoid conformations (Figure 5E–F, Extended Data Figure 6D–E, **Supplementary Table 4**)

Genes (373): ACAT2, ACTL6A, AKAP12, ALYREF, ANAPC11, ANP32B, ANP32E, ARL6IP6, ASF1B, ASPM, ATAD2, ATAD5, AURKB, B2M, BARD1, BAZ1A, BAZ1B, BEX1, BIRC5, BLM, BRCA1, BRCA2, BTG3, BUB1B, BUB3, C21orf58, CACYBP, CALU, CARHSP1, CASP8AP2, CBX1, CBX3, CBX5, CCDC14, CCDC167, CCDC34, CCNA2, CCND1, CD320, CDC45, CDC6, CDCA4, CDCA5, CDCA7, CDCA8, CDK1, CDK4, CDK5RAP2, CDKN3, CDT1, CENPF, CENPH, CENPK, CENPM, CENPN, CENPU, CENPV, CENPW, CEP135, CEP78, CHAF1A, CHEK1, CKAP2, CKLF, CKS1B, CKS2, CLSPN, CMSS1, CNFN, CNTLN, COL2A1, COMMD4, CSRP2, CTDSPL2, CTNNAL1, DDX11, DDX46, DEK, DHFR, DIAPH3, DLGAP5, DNAJC9, DNMT1, DPYSL2, DSCC1, DSN1, DTL, DTYMK, DUT, E2F1, E2F3, E2F7, E2F8, ECT2, EIF1AX, EIF4A3, EIF4EBP1, EMP2, EPB41L2, ERH, ESCO2, EXOSC8, EXOSC9, EZH2, FABP5, FADS1, FAM111A, FAM111B, FANCD2, FANCI, FANCL, FBLN1, FBXO5, FDPS, FEN1, FOXM1, FUS, GAPDH, GGCT, GGH, GINS2, GINS4, GJC1, GLIPR2, GMNN, GTSE1, H1-1, H1-10, H1-2, H1-3, H1-4, H1-5, H2AC12, H2AC20, H2AX, H2AZ1, H2AZ2, H2BC9, H4C3, HACD3, HADH, HAT1, HAUS1, HAUS8, HDGFL3, HELLS, HES4, HILPDA, HIRIP3, HJURP, HMGA1, HMGB1, HMGB2, HMGB3, HMGN1, HMGN2, HMGN5, HMGXB4, HNRNPA2B1, HNRNPA3, HNRNPAB, HNRNPD, HNRNPF, HNRNPM, HNRNPR, HNRNPU, HPF1, HSP90AA1, IFITM2, IFT25, ILF2, ILF3, ITGB3BP, KIF11, KIF15, KIF20B, KIF2C, KIFC1, KLHL23, KNL1, KNOP1, KPNA2, KPNB1, LDHA, LIG1, LMNB1, LRR1, LSM3, LSM4, LYPD1, MACROH2A1, MAD2L1, MAD2L2, MAGOHB, MARCKS, MARCKSL1, MCM10, MCM2, MCM3, MCM4, MCM5, MCM6, MCM7, MEIS2, MELK, MFAP2, MGST1, MIS18A, MIS18BP1, MKI67, MMS22L, MND1, MRPL11, MSH2, MSH6, MXD3, MYBL2, MYH10, N4BP2, NAE1, NAP1L1, NAP1L4, NASP, NCAM1, NCAPG, NCAPG2, NDC80, NETO2, NME1, NOP56, NR2F1, NR2F2, NSD2, NSMCE4A, NT5DC2, NUCKS1, NUCLEOLIN, NUDT1, NUDT21, NUF2, NUP62, NUSAP1, ORC6, PAICS, PARP1, PAXX, PBK, PCLAF, PCNA, PEG10, PGP, PKM, PKMYT1, PLEKHO1, POLD3, POLE3, POLR3K, PPIA, PPM1G, PRIM1, PRKDC, PRRX1, PRTFDC1, PRXL2A, PSIP1, PSMC3, PSMC3IP, PTGES3, PTMA, PTN, PTTG1, PXMP2, RAD21, RAD51AP1, RAD51C, RAN, RANBP1, RBBP4, RBP1, RCN1, RDX, RFC1, RFC2, RFC3, RFC4, RIF1, RMI2, RNASEH2B, RPA2, RPA3, RPL35, RPL39L, RPP30, RRM1, RRM2, RSPO3, RTKN2, SAC3D1, SAE1, SASS6, SET, SFRP2, SGO1, SIVA1, SKA2, SKA3, SLBP, SMC1A, SMC2, SMC3, SMC4, SNRNP25, SNRPA1, SNRPB, SNRPD1, SNRPE, SNRPF, SNRPG, SPC24, SPC25, SPDL1, SRP9, SRRM1, SRSF10, SRSF2, SRSF3, SRSF7, SSRP1, STMN1, SUPT16H, SUZ12, SVIP, SYNE2, TCEAL2, TCEAL5, TFDP1, TIMELESS, TK1, TMEM106C, TMEM237, TMEM97, TMEM98, TMPO, TMSB15A, TOP2A, TPM2, TPM4, TPX2, TRA2B, TTF2, TUBA1B, TUBB, TYMS, UBA2, UBE2C, UBE2I, UBE2S, UBE2T, UHRF1, UNG, USP1, VRK1, WDR76, WEE1, XPO1, XRCC2, XRCC5, XRCC6, YBX1, YEATS4, ZNF519, ZNF738, ZWINT
Column: NIHMS1634620-supplement-4.xlsx-Cluster_5-gene
Caption: major nephron cell types in all organoid conformations (Figure 5E–F, Extended Data Figure 6D–E, **Supplementary Table 4**)

Genes (261): ANAPC11, ANLN, ANP32A, ANP32B, ANP32E, ARHGAP11A, ARL6IP1, ASPM, AURKA, AURKB, BANF1, BIRC5, BRD8, BUB1, BUB1B, BUB3, C21orf58, CALM2, CALM3, CBX1, CBX3, CBX5, CCAR1, CCDC18, CCDC34, CCDC88A, CCNA2, CCNB1, CCNB2, CCND1, CCNF, CDC20, CDC25B, CDC25C, CDCA2, CDCA3, CDCA8, CDK1, CDK5RAP2, CDKN3, CENPA, CENPE, CENPF, CENPH, CENPK, CENPM, CENPN, CENPU, CENPV, CENPW, CEP55, CEP70, CIT, CKAP2, CKAP2L, CKAP5, CKS1B, CKS2, CNIH4, CNTRL, CSRP2, DBF4, DCTN3, DDX39A, DEK, DEPDC1, DEPDC1B, DIAPH3, DLGAP5, DPYSL2, DTYMK, DYNLL1, ECT2, EIF4G2, EMC9, EPB41L2, ERH, EXOSC8, EZH2, FABP5, FBLN1, FBXO5, FOXM1, G2E3, GAS2L3, GGH, GLRX5, GPSM2, GTSE1, H1-10, H2AJ, H2AX, H2AZ1, H2AZ2, H4C3, HDGF, HJURP, HMGB1, HMGB2, HMGB3, HMGN1, HMGN2, HMGN5, HMMR, HNRNPA1, HNRNPA2B1, HNRNPA3, HNRNPAB, HNRNPD, HNRNPH1, HNRNPH3, HNRNPK, HNRNPM, HNRNPR, HP1BP3, HSP90AA1, HSP90B1, ILF2, INCENP, ITGB3BP, JPT1, KHDRBS1, KIAA0586, KIF11, KIF14, KIF15, KIF18A, KIF20A, KIF20B, KIF22, KIF23, KIF2C, KIF4A, KIF5B, KIFC1, KMT5A, KNL1, KNSTRN, KPNA2, LBR, LDHA, LGALS1, LMNB1, LMNB2, LSM3, LSM4, LSM5, MACROH2A1, MAD2L1, MAP1B, MARCKS, MEX3A, MGST1, MIS18A, MIS18BP1, MKI67, MND1, MORF4L2, MRPL51, MXD3, MYEF2, MZT1, MZT2B, NASP, NCAPD2, NCAPG, NCAPH, NDC80, NDE1, NEK2, NMU, NSD2, NT5DC2, NUCKS1, NUDT1, NUF2, NUSAP1, OIP5, ORC6, PARPBP, PBK, PCLAF, PDGFRA, PEG10, PHF19, PIF1, PIMREG, PLK1, PNRC2, PPP1CC, PRC1, PRR11, PRRX1, PSIP1, PSMA4, PSRC1, PTMA, PTMS, PTN, PTTG1, RACGAP1, RAD21, RAD51AP1, RAN, RANBP1, RANGAP1, RBM8A, RBMX, RDX, REEP4, RHEB, RPA3, RTKN2, SACK1D, SAPCD2, SCLT1, SEPHS1, SEPTIN10, SEPTIN7, SET, SFPQ, SFRP2, SGO1, SGO2, SKA2, SMC1A, SMC2, SMC4, SNRPB, SNRPD1, SOX11, SPAG5, SPC25, SPDL1, SRSF3, STMN1, TACC3, TMPO, TMSB10, TMSB15A, TOP1, TOP2A, TPRKB, TPX2, TRIM59, TROAP, TTF2, TTK, TUBA1B, TUBA1C, TUBB, TUBB4B, TUBB6, TYMS, UBALD2, UBB, UBE2C, UBE2S, UBE2T, VIM, ZWINT
Column: NIHMS1634620-supplement-4.xlsx-Cluster_7-gene
Caption: major nephron cell types in all organoid conformations (Figure 5E–F, Extended Data Figure 6D–E, **Supplementary Table 4**)

Genes (188): A1CF, ABCC6, ACAA1, ACAT1, ACSM2A, ADH6, AFP, AGPAT3, AGT, AK4, AKR1C3, ALDOC, AMACR, AMN1, ARHGDIG, ASRGL1, ASS1, AVP, B4GALT5, BHMT, BIN1, BPHL, C1QTNF12, C1QTNF3, CAMK2D, CAPN12, CCL14, CCN1, CCNG1, CD63, CDHR5, CHPT1, CIDEB, CLRN3, COBL, CST3, CYB5R3, CYP27A1, DBNDD1, DECR2, DIO1, DNPH1, DPEP1, DPYS, EBP, ECI2, EGR1, EIF1, ENTPD5, EPHX2, EPS8, EPS8L2, ETHE1, EZR, F10, FABP1, FABP3, FAHD1, FAM20C, FGFR3, FMO1, FTCD, FTH1, GALM, GCHFR, GFER, GK, GLS, GLTPD2, GLUD1, GPX3, GPX4, HADHA, HDHD3, HEXB, HINT1, HNF4A, HNF4G, HSPE1, ICAM4, IL32, ITGB8, KLK1, LAMTOR5, LAPTM4A, LGMN, LRP2, LRRC19, LRRK2, LTC4S, MACIR, MAPRE2, MARVELD3, MGST2, MME, MPST, MSRB2, MST1, MT1E, MT1F, MT1G, MT1H, MT1M, MT1X, MT2A, MYO7B, NET1, NEU1, NPC2, NQO2, OSBPL8, PBLD, PDZD11, PEPD, PGAM2, PGPEP1, PHYHIPL, PIK3R3, PKP4, PLAAT3, PLIN2, PLPP1, PMM1, POMC, PPA1, PPFIBP1, PRDX1, PRELID1, PRKAA2, PRKAR1B, PRR13, PSPH, PTPN13, RAB29, RBPMS2, RGS14, RGS9, RHOA, RNF5, SCRN2, SDCBP, SEMA6A, SERPINI1, SETD3, SGMS1, SIGIRR, SLC13A1, SLC16A4, SLC25A1, SLC25A36, SLC30A1, SLC34A1, SLC35D2, SLC39A4, SLC39A5, SLC3A1, SLC40A1, SLC51B, SLC5A8, SMIM11, SORBS2, SORBS3, SPAG9, SQSTM1, SSTR2, STAT1, STOM, STRADB, SULT1E1, TECR, TFPI, TGIF1, TMBIM6, TMEM150A, TMEM256, TNFSF12, TPM3, TRAP1, TSPAN11, TXN2, TXNDC17, UNC119, USH1C, VAT1, VIL1, VTN, WASHC4, ZDHHC9
Column: NIHMS1634620-supplement-4.xlsx-Cluster_8-Unnamed_0
Caption: major nephron cell types in all organoid conformations (Figure 5E–F, Extended Data Figure 6D–E, **Supplementary Table 4**)

Paper: PMC7855371 (part 1 of 5)
